Paper: PMC8706770
Gene lists read by software from the paper's tables and supplementary files (Rummagene). Names were converted to human gene symbols, whatever the organism studied; row order is not kept.

Column: MCO2-2-756-s001.doc-0-Gene_Symbol
Caption: The upregulated genes included acetyl‐CoA‐related enzymes, CoA reductases, fatty acid‐binding molecules, and FASN (Table **S1**)  Table S1  Click here for additional data file
Genes (84): PRKAG1, SLC27A6, BDH2, ACSL3, MCEE, ACAT1, ACSL1, ACAD11, ACAA1, ACOX2, ACOT12, PRKACA, PRKAG2, ACADSB, ACOT1, PRKAG3, ACAD10, ACSL6, PRKACB, ACSBG2, GPD1, CROT, MMUT, ACAD9, CPT1C, GK, ACADVL, FABP5, HMGCS2, PPA1, SLC27A1, PECR, DECR2, FABP4, PRKAA1, SLC27A4, ACADM, SLC27A3, FABP1, FASN, CPT1B, SLC27A5, CRAT, PRKAB1, ACAT2, ACADS, ACAA2, HMGCS1, BDH1, ACSL5, PRKAB2, LPL, FABP7, ALDH2, ACSL4, ACSM4, GK2, ACOX3, HADHA, ACOT6, PRKAA2, HMGCL, ECHS1, EHHADH, SLC27A2, ACADL, ECI2, ACOX1, ACOT9, ACOT8, GPD2, LIPE, CPT2, ACSM3, FABP2, ACOT7, OXCT2, ACSM5, DECR1, FABP3, GCDH, CPT1A, ACSBG1, FABP6
